Paper: PMC5732765
Source: Rummagene, which extracts columns of genes from supplementary tables. Genes are given as human symbols even where the study used another organism, and not in the table's order.

Column: oncotarget-08-103775.nxml--Immunohistochemical_markers
Caption: partial loss of CD7 in the epidermal component, mostly in the basal region (Table **2**)  Results of immunohistochemical markers obtained from epidermal and dermal lymphocytic infiltrationCD2CD3CD4CD5CD7CD8CD25CD30CD56CD57ALK1BCL-6CXCL-13FOXP3Granzyme BTCL1aTIA-1EBV (ISH)
Genes (11): BCL6, CD4, CD8A, NCAM1, TNFRSF8, B3GAT1, CD2, CD5, FOXP3, CD7, TIA1
